Paper: PMC12311176 (part 3 of 3)
Gene lists read by software from the paper's tables and supplementary files (Rummagene). Names were converted to human gene symbols, whatever the organism studied; row order is not kept.

Column: 41408_2025_1333_MOESM2_ESM.xlsx-Table_S10-Table_S10_SOX11_SMARCA4-direct_target_genes
Genes (145): SLC9A7, NECTIN1, ARPP21, TP53INP2, RTKN2, BLK, INPP5D, ADORA1, CBFA2T3, ITPRIP, ZNF524, RALGPS1, SWAP70, CORO2B, ITGA4, SEMA4D, CDC42EP4, PFKM, DEPTOR, ST6GAL1, STAP1, PODXL, DNAJB2, YPEL5, JAG1, MAN1C1, NEURL1B, AMOT, IRF8, POLR3G, BANK1, SH2D3A, CREB5, BDKRB2, GLUL, CDK6, CDH24, ROR1, AFF3, EPSTI1, XBP1, TFEC, CREG1, FMN1, BAIAP3, SIRPA, MTSS1, EGLN3, ICAM5, PCDH9, TBC1D9, IL23A, ADPRHL1, IER5L, SKOR1, PRKCG, GFOD1, FLNB, CARD11, BTG2, SYNPO2L, TUBB2B, SCD5, IRS1, BTNL9, ACY3, AACS, BACH2, TIMP2, WNT7B, EFNA4, PHLDA3, WDR86, PIP5K1B, LAMA5, CDC25B, CDIP1, LCK, CCDC110, ARHGEF17, RHOBTB1, CMTM7, CTSZ, FCMR, CRYBG3, CD4, RUBCNL, DMD, LHFPL6, ZDHHC14, MAN1A1, REEP1, KSR1, RND1, EGR2, MCRIP1, PRKCB, PPP1R18, WNT16, SMAD7, PLAUR, EMP3, RAPGEF2, ARHGAP25, GIMAP8, FAS, NIBAN3, PLXNC1, MFGE8, RHOBTB3, SYK, ADORA2A, CCDC88B, FGD2, CACNB3, PXYLP1, GLI1, SPON2, PTPRO, PDPN, MYO1F, NUCB2, FAM111B, FLT1, SSUH2, WNT5B, PLSCR3, ZNF704, H6PD, LDB3, CPEB4, PCTP, ESPNL, DENND2A, PAX5, SMAD6, PLTP, UMODL1, SMN2, JAK2, IL10, PRF1, RHEBL1, LGMN, HSH2D
